Paper: PMC12467372
Source: Rummagene, which extracts columns of genes from supplementary tables. Genes are given as human symbols even where the study used another organism, and not in the table's order.

Column: biology-14-01158.nxml-Table_1-GeneName
Genes (10): GAPDH, RPL13, RPL27, RPL32, RPL4, RPL8, RPS11, RPS17, RPS20, RPS3
